Gene lists read by software from the paper's tables and supplementary files (Rummagene). Names were converted to human gene symbols, whatever the organism studied; row order is not kept.

Genes (7): SNAI1 ACTA2 CDH1 POU5F1 ABCB1 CHD2 EPCAM
Column: 41598_2023_Article_27997.nxml--Protein
Caption: outside the gels. RNA was then isolated using the EZNA® RNA isolation Kit II (R69**3**)  Overview of primers used in this studySNAI1CHD2CDH1ACTA2EPCAMPOU5F1ABCB1

Paper: PMC9839216
